Paper: PMC8015846
Gene lists read by software from the paper's tables and supplementary files (Rummagene). Names were converted to human gene symbols, whatever the organism studied; row order is not kept.

Column: supp_gr.267898.120_Supplemental_Table_S1.xlsx-Table1-Unnamed_1
Caption: Supplemental Material
Genes (7): FOS, JUNB, FOSB, FOSL1, JUN, JUND, FOSL2
